Source: Rummagene, which extracts columns of genes from supplementary tables. Genes are given as human symbols even where the study used another organism, and not in the table's order.

Genes (999): HIBCH, TYMP, IFNGR2, IFITM10, ASPRV1, ADGRG3, TNFSF14, PDE8B, CLEC7A, SUSD1, MAP1LC3B2, RIPK2, ARHGAP30, TNFAIP8L2-SCNM1, ANKRD33B, PIEZO1, NAGK, C1RL, SORL1, HLX, AKT1, NFKBIA, SIRPA, NBEAL2, FAR2, ADGRE5, ALOX5, RUNX1, LFNG, ASAH1, TNFAIP3, RASGRP4, DUSP1, TCIRG1, NFKB1, VCL, SLC36A4, PTPN6, GPR82, PTPN18, CXCL16, KCNE1, OLIG2, JAML, IFRD1, COQ2, RELT, PTGER4, APOA2, OMG, UTP11, TARP, MYADM, TTYH3, AGRP, RGS14, NFKBIE, RENBP, TRIM39-RPP21, DOK3, FRY, ALAS1, PRSS33, PCNX3, SLC43A3, HCST, MGAT3, XKR8, NRROS, TRAF3IP3, DDAH2, CCDC125, RYR1, SIRPB2, TYROBP, CPPED1, NECAP1, HAS1, ANKRD13A, RASSF1, LYL1, ERGIC1, AIF1, SHISAL2A, ARPC4, LAPTM5, PRDM1, MFAP4, E2F2, ARPC4-TTLL3, ILKAP, PIK3R5, PFN1, AP5B1, ASRGL1, NINJ1, IGFBP6, NFAM1, IL1A, MIB2, LILRA5, GATA1, DPEP2NB, CD302, KISS1R, CCDC69, NCR3, DENND1C, BIN3, CCDC57, SERPINB10, S1PR4, SPAG6, NIN, THUMPD1, CSF3R, ATG7, PRAM1, SIGLEC8, CLEC4A, NR4A3, SH2B3, PDYN, AREG, TNFRSF14, LRRC27, PTPN7, CSK, CIMAP1A, NTNG2, CERS3, LYVE1, PGLYRP4, ALOX5AP, PRR7, ADORA3, NOTCH1, FAM78A, SLC39A13, TMCC3, FADS2, ARL6IP5, ABCA2, CCDC88B, CD300LB, MCEMP1, ABCA1, LTC4S, SLC16A3, NUBPL, P2RY2, DENND4B, LTBP2, RAB32, THEMIS2, CADM4, CD55, RBM23, IL1B, LILRA1, MEX3C, LYN, GNB2, HSPA1A, HK3, DUOX2, TOMM40L, SMIM29, GPR132, PIK3CD, WDR25, ZBTB7B, C9orf50, PARL, PPIL6, PTGDR2, HCAR2, S100A9, TENT5B, FOS, ADGRG5, NAA10, ICAM4, SELPLG, NDUFA3, RCSD1, PRG2, TNFRSF1B, NCLN, PPM1M, FUCA1, C16orf54, B3GNT8, PGLYRP1, DRC7, ZNF511, LIPN, TGFBR1, AVP, MBP, RNF19B, NCKAP1L, UBASH3B, ARMH1, TSPAN32, CYBA, CD48, TAP1, CTSD, CAP1, GSAP, NFKB2, ITGA4, ATG16L2, NFE2, FMNL1, IRX5, TAGLN2, NOD2, ACP5, KCNJ8, CBL, PADI4, CCL3L3, ZNF274, ANXA1, IRS2, NFKBID, ABHD16B, ACSS3, FGL1, CXCR2, CPNE4, SLC75A1, HLA-B, ZNF467, ATG2A, ELOB, KLF7, GRK2, C14orf119, LILRB3, RABGGTA, SFT2D1, TAPBP, EPDR1, CREG1, PEAK3, HDC, CACNG6, FYB1, IKZF1, RAB3C, ACAP1, NPBWR2, DOCK2, SPN, EREG, KCTD15, CLIC1, FCER1G, LTB, COX8C, TAS2R40, MTHFS, ZNF687, ZMYND19, LSP1, ZFPM1, OR1E2, IFITM1, G6PD, FOXO3, BPI, CCL3, ALOX15, ANKMY1, UNC13D, CHST13, RPS9, ZMYND15, BOLA2, FBXO24, SQSTM1, ZNF429, PREX1, ZNF469, OPRL1, LRRC4, TRIM69, MYO15B, CARD9, ACCS, ACIN1, AAAS, GRK3, COLGALT1, MAST3, SASH3, NDEL1, RRAGD, TNRC18, PHOSPHO1, MMP25, NLRP12, GNA15, ELMO1, TNFAIP6, ATP6V1B2, PLD1, DMXL2, NUDT19, PRELID1, CHRNE, NRM, DEFB129, TSPAN2, PSTPIP1, FBP1, QTGAL, SNAI3, IFNGR1, TM6SF1, ARRDC1, GPR27, SIRPB1, TGFB1, FTL, NLRC4, SCRN1, KCNE3, FADS1, SVIL, ZNF471, HIGD1A, TMC6, CCL4L1, JSRP1, C1orf162, N4BP1, TARM1, TM4SF5, SCGB1C1, CLN3, FTH1, GLIPR2, SLC19A1, KLHDC7B, GPR65, ECHDC3, HRH2, DGKZ, IL12RB1, MYH3, G0S2, ZGLP1, MTMR3, IDO2, FFAR2, CNPY3, PPP1R18, MMP9, OR2AG2, RASSF2, MAEA, CLEC4D, ZBTB48, SPATC1, LILRA2, SLC46A2, PHF20, ARFIP1, SAXO5, ZDHHC18, IKBKG, SERPINA2, PPM1F, NCF2, CYFIP2, TBC1D10C, CLC, ARRB2, PELI2, RIC8A, OR52K2, RD3, RAB33A, AQP9, NTN1, PSMA1, TBC1D1, TNIP1, ACSL4, TBX6, A4GNT, DDX41, ZNF835, CD300C, FAM110A, STX4, LAIR1, VRK1, CEACAM1, C11orf42, NARF, PTGER2, MED11, CXCR4, MXD3, NUP210L, MYO1F, MRFAP1L1, P2RX1, HTRA4, AGTRAP, POU2F2, CCDC13, DEF6, TRERF1, PIK3AP1, FNDC3B, CSF1, DGKG, PTGS1, TMEM53, FKBP2, PLIN2, TSEN34, UCN2, MAP3K6, PDLIM7, GBGT1, FES, DZIP1L, RAB44, ZXDC, PARVG, DNASE1L1, DENND3, TTC7B, SLC24A3, ACAA1, ICAM1, ZYX, CHI3L2, MSRB3, ZNF414, CTU2, PTPN22, FGR, FRAT2, ACRBP, STK32C, PLAUR, ALDH3B1, TRPV2, CCDC170, OR10P1, PEX11G, SIGLEC6, TMEM273, CMTM7, MANBA, TOP1MT, HRH4, TNFRSF10C, SMPDL3B, RNF144B, QPRT, TBC1D3B, TNFRSF1A, LATS2, CEBPE, RAB11FIP1, OLIG1, FBRSL1, PLB1, APOBEC3A, SURF6, ASCC2, FSIP1, PARP10, INPP5A, CCR1, TMEM154, RGS18, CLEC4E, RGS2, SLC2A6, TMEM52B, QKI, PROK2, FAM124B, PRG3, ITGB2, TWF2, CDK9, SH3BP1, ADAM8, BET1L, CAMK1, TMBIM4, TEKTIP1, EPX, GIT2, HHEX, RGL2, RNF149, PPP1R27, PRAP1, FCAR, CTDSP1, DAPP1, PATL2, ORAI2, OXER1, IL4R, CHST11, FRAT1, BSDC1, FOXI1, TIPE2, TAGAP, HIC1, ARAP3, SLCO3A1, LPCAT2, CNR2, FFAR3, C3AR1, RNF166, MED13L, SLC25A37, KLF2, RASGRP2, OAZ1, SLC9A8, FOLR3, BTG2, GALNS, BST1, MGAT4B, IL18R1, RILPL2, HES4, IFITM3, PPEF2, COMMD8, ARL8A, MBOAT7, SIGLEC10, SERPINA1, OR7C1, SAT1, KDM6B, S100A8, ITGAX, VPS8, UGT2B28, DUSP6, PDE6H, ASCL2, MFNG, S100Z, SUCNR1, SLC4A8, SELL, CS, SHISA4, C5AR2, SF3A3, RAC2, DRD4, OR52W1, LILRB2, SLC25A13, TUBGCP2, SGK1, CCDC71, PTP4A2, CD101, CALHM6, EXOSC4, GPR33, RAB31, STRADA, HLA-E, ERI2, NAMPT, SEMA7A, CFAP58, UPB1, CHD1, TMEM120A, UTF1, KMT2D, GPR137B, PLEKHO2, LST1, SLC22A4, CYB5D1, PPCDC, DRC12, PILRB, ACTN1, ELF2, CFD, CORO1A, LIF, SEMA6B, ATP6V1E2, FHL3, PFKFB4, SLC16A6, IL27, NSMF, CIMAP1B, NT5C2, NDST1, IFFO1, FCF1, ABHD1, NADK, ITIH1, STX11, PPP1R16B, RAPGEF1, CCDC12, TRAPPC2L, TMEM71, ENG, ZFP28, ARHGDIB, ZC3H3, PBX2, AGER, CCT8L2, CD200R1, IRF1, PLXNC1, SLCO4C1, KLHDC8B, RHO, FBN1, LKAAEAR1, CD300LF, EGR3, VASP, TSGA10IP, MEAK7, KCNIP2, PTPN12, PNRC1, KLHL6, CYSLTR2, TNNI2, EPHB1, SLC16A14, PPP1R9B, TNFAIP2, SNX20, ROPN1L, RNPEPL1, GK, SLC44A2, GHRH, AREL1, CD69, SLC11A1, TOLLIP, NSFL1C, PTGS2, TADA3, ABHD12B, TKT, ENSA, TRAPPC5, CXCL8, SYK, HCK, CD24, USP4, MYD88, PCDH17, PGD, SLC15A3, RNF40, HLA-A, TRIB1, LCP2, AMPD2, ICAM3, ADGRE2, ANKRD34B, OSM, ARHGEF2, CSF2RB, SLC18A2, HSP90AB1, CHST12, PLEKHA2, PTX3, TEDDM1, FFAR1, PILRA, TREML4, OLR1, LIN7A, OSCAR, MAML3, CFLAR, ARSD, ARID3A, HK2, BACH1, HCAR1, FLNA, ETV5, ICAM5, SSH3, MAPK13, KIF21B, ISG15, SLC12A6, APOBR, CD33, TSNAX, CD244, EIF4E3, AFF2, CBFA2T3, PLCB2, AZIN1, RFLNB, MILR1, COLGALT2, IRAK3, PLCG2, ITGAM, CAMP, R3HDM4, HCAR3, CD44, PYGL, MLLT11, SLFN13, SDCBP, LRRC25, MOB1A, NABP1, RGS19, RAB14, ACOT11, TMC4, PRKCG, C1orf56, SPI1, ARRB1, KSR1, WBP2, REC8, LRG1, ADGRE1, S100A12, ZBTB42, LYRM1, HLA-F, CASS4, LILRA6, C5AR1, LRFN1, PDE3B, PLEKHG3, CR1, IPCEF1, RACGAP1, MIDN, HCLS1, ST3GAL1, ITPRIP, BANP, KCNJ2, IL18RAP, IL18BP, PLEK, MBD3L5, TMC8, ARHGAP45, GAPT, SUSD3, SCYL1, PIGX, DUOXA2, COPZ1, FPR2, NEDD9, ITGA2B, RHOQ, IL33R, SCO2, SIGLEC7, TIPE1, EXOC3, CYBB, HSPA1L, KCNIP1, TESC, IFITM2, LAMB4, BCL2A1, COL15A1, TRMO, CCDC181, TNIK, S100B, HSH2D, PNPLA1, METRNL, PCP2, ST3GAL2, CCL3L1, CD300A, ZNF263, BHLHE40, CCNA1, CHIT1, SDE2, TNFRSF9, SLC51A, TENT5A, CCL23, CDK15, DENND2D, SLC18A1, PLIN5, CLEC5A, FCGR2A, ARHGAP4, SIGLEC12, CTRC, TRABD, C11orf21, TSSK3, SH3BP5L, EMB, MEFV, APBB1IP, OAZ2, CD53, ACSL1, PIK3R6, SMPD2, LMO2, DOCK8, FLI1, SEMA4D, LILRA4, ANPEP, NCF4, RHOG, ZNF597, TXNIP, TSPOAP1, LIMK2, DCUN1D3, GM2A, DPEP2, HLA-C, P2RY13, MNDA, PRKCB, F5, VENTX, LMAN2, PSTPIP2, SNN, VSIR, LGALS12, ORAI3, ACTR3, FERMT3, DENND5A, LPCAT1, PKN1, TIMP2, SLC29A1, P2RY14, SSR4, STARD10, TET2, RNASET2, SPPL2B, IGSF6, ATL2, AOAH, TMEM88, HSD11B1, SLC26A8, DENR, GSDMD, MSH5, ZNF710, UROC1, CHST15, MSRB1, ANKRD13D, RAB24, NFIL3, PKD2L1, IL6R, ENO3, SH2B2, CFAP45, TMSB4X, GPR160, GALC, LIMD2, GHRL, TMBIM1, ZNF516, PSMB9, MBD3L4, TALDO1, CCDC86, DHRS9, SSBP4, SPNS3, MBOAT2, BID, STOM, ZDHHC19, PPP2R5B, TRIM9, GNAT2, GMIP, ABCB6, P4HA2, PNPLA6, RNASE2, BEST1, CCL4L2, MROH6, GLUL, TMEM170B, PIP5K1B, MYO1G, SYNE1, ADRB2, C10orf105, CEACAM4, PELP1, SH3BP2, BIN2, CACNA2D4, SLC35B2, FCGR3B, GNAI2, CEACAM3, ARL11, ATP2A3, VSTM1, ARAP1, LITAF, ST8SIA4, RNF130, NOXRED1, RIN3, TREML2, PADI2, CFP, TSPAN18, GPSM3, ZNF316, CAT, SH2D3C, PTPRC, B9D2, SRGN, FAM110B, SLC27A3, WDR91, INPP5D, PSMB8, PTTG1IP, APOBEC3A_B, GLRX, B2M, TMEM11, DOK2, IFI30, MARCKSL1, IER5, MAP3K11, CYTH4, CAMKK2, FCGR3A, EFHD2, C12orf43, ZEB2
Column: 41588_2026_2755_MOESM6_ESM.xlsx-top1k_proteinCoding_gene-Topic25_Gene

Genes (999): HS3ST6, PGLYRP4, ETV4, TMPRSS4, CDH11, PMM2, TBX15, FGFR2, ASCL2, ACP4, TLX1, GBX2, KCNK1, RXFP4, GPRIN2, CTSH, BRINP3, GREB1L, CCL28, HOXB9, BARX2, MT3, DPP4, ALX1, PAX9, CDCA7, OPALIN, FRAS1, NIPAL1, POFUT1, WNT7A, KSR2, ENGASE, UNC93A, RHPN2, OTC, PDZK1IP1, DOK7, CDH4, OR6C68, GSTM2, CKMT2, KL, NRG1, VWA2, ADCY8, ATP9A, ARHGAP28, ARHGEF10L, SYT9, AMER3, WDR36, GLYATL1, USH1C, RBM24, RHOBTB2, LIPG, DMBT1, PNLIPRP2, DIRAS2, CCL25, SLC39A2, ANKRD36C, EVA1A, SERPINA3, VILL, COL4A2, REG3G, FGA, PLA2G2A, C10orf120, MAS1, ZBTB45, BMP4, ISL1, SLITRK2, KISS1, TTC36, DPEP1, SLC39A14, STMN4, KRT9, KRT7, RAI2, GABRE, LYPD1, ALKAL2, HCN4, EPCIP, NTF3, CLDN4, BSPRY, SOX1, CYP2C8, FAM222A, OR4K2, XDH, COL2A1, CADPS, PGGHG, LAMB1, CYP4A11, BEND5, APOBEC1, PLAGL2, KRT86, HABP2, CRYGD, PLCE1, GNA14, SLC52A3, CTNND2, HAUS4, TNC, S100A2, IGFL4, DDO, TEX44, COL25A1, LMX1A, EDN2, PARD3, SERPINF2, IYD, HACD1, RASL10B, TNFRSF10C, MPV17L, BACE2, OBSL1, HCRTR2, SMOC2, GPR39, KCNN2, MISP, ZNF782, FGF9, HR, NSFL1C, SCD5, RIMS2, SLC18A1, SOX9, IGFBPL1, MC4R, PAX1, CTNNB1, REG3A, PLPPR1, GJD4, FUT3, C1GALT1C1L, LAMA3, MRPL38, OR2T11, CRYGC, ADH6, FOXA2, KCNJ13, ADRA1D, OR13J1, SLC6A3, SYNPO, TERF2, GOLGA6D, NR1I2, BEX1, GUCA1C, RNF212B, TMEM150C, EDN1, PSORS1C1, KIRREL3, NEBL, SEMA3D, CLUL1, FJX1, OR4K5, CHDH, STK3, NRARP, SLC16A11, DLGAP1, RORC, SLC19A3, UBE2M, POF1B, AHRR, NFATC2, TNFSF15, SHANK2, CDH22, VTCN1, DIPK1C, DSCAM, GPAT2, TIGAR, SMTNL2, GABRA4, MLXIPL, PDGFA, CGNL1, NTN1, SNTB1, IFNL4, NAT16, MUC12, FAAP100, LRRC2, NHERF4, GRIN2B, LMO3, KRT32, MYO1B, CASZ1, ZNF462, LDHB, PROM2, LMOD2, LMOD3, EYA4, CEL, KRTAP5-11, CACNA1D, ESRRG, NRP2, RNF186, RAP1A, CPSF4L, CEMIP, TSLP, ASAH2, ABO, SLC6A15, TOX3, SLC6A19, NHS, PTF1A, SERPINB5, PAPPA, IGFBP1, ATRNL1, LCT, HEPH, LRRTM1, NLRP6, DSG2, LRRC4, RASEF, HSPB3, PCSK9, NOS2, LAD1, KCNQ3, ZNF804A, TPRG1, C1orf116, ZKSCAN1, B3GNT8, KCTD3, CLDN6, YAP1, TUFT1, EPHB4, NXF3, CAP2, ST8SIA6, SLC6A1, TOM1L1, SYT13, GAS6, SOX4, FBN3, SEZ6L2, COL4A1, ISX, HID1, SDC2, EPHA7, ID4, FYB2, AGMO, GPNMB, CPE, BOD1L2, TBC1D21, BTNL2, BCO1, SFTPD, NLRP9, CRYBG1, MYH1, SH3RF2, COBL, KRTAP4-4, ABHD17C, HNF4A, SLC30A2, LRRC38, TBXT, AJUBA, NRCAM, ASZ1, TFF3, CFAP221, KCNJ3, SOX13, GYG2, NLGN1, KCNK10, NPAS3, TFAP2A, C1S, LGR5, RASGRF2, PAX2, TACC2, SH3BP4, SH3TC2, F2RL1, UNC5D, THSD7A, COL27A1, MCF2L, PTPRG, THBS2, CDH10, HES1, CDH1, DMRT3, PCDH8, MSI1, MYRF, CACNG4, ADRA2A, KLK3, ADGRG7, LARGE2, CUTC, GSC, PCYT1B, NKD2, OR51F2, ADAMTS18, SLC5A1, EPHA2, NUAK1, RIPOR3, PPP1R1B, CHRM3, ABTB3, RAMP1, RNF180, SLC7A2, LEF1, ANXA3, LOC728743, TSHZ2, ARNT2, SCN10A, TGFBR3, KCNIP4, ALDH3A1, CACHD1, TMPRSS2, KCNJ5, SLC26A7, LRRN1, PTPRN2, TSBP1, VIPR2, ARPP21, GABRA6, CLDN15, TINAGL1, KLK1, CSTL1, PNLIPRP1, CEACAM16, MCCC1, LHFPL6, SLC13A2, OBP2B, STRC, SAMD5, PLXNB1, TRABD2B, TLL1, SLC28A3, SLC1A1, CDHR1, CPO, NFIA, RNF182, NCKAP5, PCSK5, NKAIN3, STX3, CIMIP1, MAPK4, SLCO4A1, ADD3, AMOTL2, GDF15, TMEM171, EDN3, SLC44A5, SMARCA1, SLC16A2, SLC7A8, TMEM229A, GRIK4, TENM3, ZMYND11, IRX5, PFKFB2, MALRD1, DDC, ANGPT2, MUC17, NR2E3, DNAH9, DIP2C, TNFRSF11A, LYZL4, AQP8, ZNF471, COX7B2, RORA, TRIM2, CCDC178, WDR31, GGT1, VIL1, C11orf58, GALR1, GATA6, KRT31, RGS21, OR10V1, MNX1, TM4SF1, FAM131C, COX19, NR5A1, EREG, HPR, DKK4, DACT2, ADGRG1, NPNT, IGFN1, CAMK2N1, FOXB2, AMPD3, CTBP2, KCNE3, TNFRSF12A, EBF3, SFRP2, CRCT1, KLK4, MYRIP, TMEM101, FGF18, CCKAR, PLEKHS1, MSX2, MCC, CCDC192, GABRP, MAP1LC3A, TMEM63A, KIF26B, SNTG1, GRID1, GPX2, BMP3, C6orf132, KBTBD11, SLC47A2, PKHD1, NTM, SLC1A2, CYP4B1, FGF3, RPS6KA6, SELENBP1, ARHGAP23, TERB2, KRT8, CNGA1, HEXB, SERP2, CYP2W1, ARSH, PDE8B, TMEM269, ANKRD18A, NTRK2, LDLRAD4, INSM1, SLC24A3, PPIP5K1, FTHL17, C2CD4D, KCNIP3, TRERF1, MYH7B, SPANXN5, TCF21, L3MBTL4, CBLN1, FUT6, IFITM5, TPBG, DPPA5, TNRC18, TM4SF4, TRPV6, KRTAP3-3, TCF20, HKDC1, TEX35, SEMA3B, GPA33, C8orf74, CLEC2A, C4orf51, CNTD1, ZNF536, SHROOM4, COA3, C1orf185, CFTR, VGLL3, SIX2, RAP1GAP2, CXXC4, OTOL1, HS6ST3, PTPN14, SLC16A10, RGS17, SP5, DACH1, ENO4, HYDIN, GEM, TMPRSS15, DUT, CLDN9, LCE5A, NOVA1, EPHB2, TMED6, LRRC19, C15orf62, LEMD1, DYTN, SMIM32, TRPM6, GRB7, BCL2L1, ATP2C2, CYP3A4, WNK4, HAND1, IL17RB, TRIM29, EVPL, CYP4X1, TAF15, CNKSR3, LHX6, GPRC5A, ZBTB38, NBEA, CRHR1, ZFAND1, GRHL2, PLCB4, OLFM4, OR1M1, ZNF454, SLC25A21, HTR4, CREB3L1, SLC3A1, RBBP8NL, NRTN, HNF1B, WIPF3, CKMT1B, ASGR1, KCNV1, SLC44A3, ALDOB, MYOM2, PLAU, RFPL2, STUM, HMGCS2, CLCA4, GPR158, GRB14, ADAMTS9, SLC15A5, CERK, EPN3, CA9, GUCA1A, MGAM2, FBLIM1, PLA2R1, ALDH1B1, SPANXN2, HUNK, RGPD4, CRYBB2, FRMD5, CYTIP, DAPK1, SPMIP5, SLC34A2, AS3MT, EMX2, PCDH20, THRB, SPACA1, FAM20C, RNF128, PRAG1, ADARB2, CCDC179, MYZAP, SOX21, KLK2, CDX2, ARHGEF38, PLA2G2E, SLCO5A1, PCDH15, CTTNBP2, SERPINA7, ERC2, GRID2, GCOM1, VAV3, FABP6, VAX1, GULP1, INTS12, PRSS8, AZGP1, OLIG3, TMEM9, WWC1, MYH14, LGI2, KRT15, CADM1, MIPOL1, PIRT, KY, GJB3, CRISP3, APCDD1, KIF12, CHST10, NKX2-1, BARX1, GDA, C20orf202, SLC5A11, MZF1, CELA3B, SLC35F1, NKX1-2, PLA2G4E, DRD2, TM4SF20, KRTAP3-2, SH2D4A, C7, NWD1, SH3GL2, LRRN4, PRR15L, TRPM8, PLIN1, GLYATL2, RALYL, SPINT1, TUBA1C, PPM1H, STK31, KCNK12, RETNLB, TMEM25, RGS7, DMBX1, ADORA2B, PRLR, SP8, HS3ST4, CHMP4C, SPANXN3, MT4, FOXP2, CDH7, FOXB1, KCNK17, GP2, LYZL6, KCNF1, GPR75, CFAP73, IL22RA1, ME3, IRX3, ITGB6, SLC6A7, ERVW-1, STMND1, SLC17A8, SPANXN4, SLC12A9, CXCL12, OVGP1, ITGB8, LRP1B, PKD1L3, SLC30A10, LRRC25, CDH2, CCND2, TMEM219, CHST9, GATA5, GOLGA6C, EPHB3, FARP1, PLEKHG3, ARHGEF26, FAM234B, R3HDML, C6orf15, PROX1, PLA2G12B, NEK3, LAMA1, SPO11, XG, TINAG, SLC38A3, GALNT16, BNC2, ACKR3, PRLHR, PDE10A, PHF19, CRYGB, BDNF, CELSR1, GFRAL, CHMP2A, ASB14, SCTR, DTNA, FAM3B, TSPAN12, CNTNAP5, HMX3, HAL, HAO1, CACNB2, PDLIM4, MAGI1, LMO1, SPON1, GABRB2, ANXA13, PDGFC, SLC38A4, FCAMR, KRT80, RASSF10, PGAP3, PAK5, SUSD4, CALML3, MTMR7, WFDC10B, KRT16, REG1A, TSHB, SULT2B1, KCNH8, ZNF488, CX3CL1, PPP1R1A, HMX1, AADACL3, MAB21L4, KLK15, SLC5A9, KCND3, NKX6-2, KRT18, CYP4F12, SYBU, SSX3, DCAF8L1, KCNH6, LGR6, SEC16B, METTL24, CCDC175, MED24, KRT14, ADAMTSL2, OR2T35, FBXW10B, MACC1, NEDD4, PER2, NEDD4L, CLU, MSX1, RHOV, EBF2, PLPP2, DCHS2, UMOD, GLYATL3, SLC13A1, PKD1L2, TSPEAR, KRTAP3-1, TIMP4, SLC22A3, LURAP1L, PHYHIPL, ANKK1, TMEM86B, MTCL1, ALKAL1, TMEM72, IL17REL, TMEM200C, CHRNA7, ITGA11, PRSS22, ARHGEF39, SSTR1, ELOVL7, DSG3, SYT8, RIPPLY1, CDH6, TGM7, PTPN3, HOXD1, ASPHD1, SYT1, ATP8B1, ADGRB3, IFNL3, GHRHR, AIRE, KRT2, TMEM150B, SPACA6, ZNF503, TMEM74B, OR4K15, HNF1A, CCBE1, ASXL3, HBEGF, ANOS1, DAPL1, OR4K14, SHC2, NR5A2, CBLN4, SOX14, RHOBTB3, WNT5A, CCDC185, LZTS3, LACTBL1, NEUROD6, C1QTNF1, ENOX1, SLITRK4, TFAP2C, GRAMD2A, DDAH1, RAG2, C9orf152, SPTBN5, RGN, CCDC12, PRR18, SLC7A14, BMPER, CNTN4, TSPAN8, OTX2, PPARGC1A, SHC3, SCN9A, GALNT13, ADCY2, RAPGEF4, SRCIN1, SPINK1, SLC4A9, HIF3A, SLC22A11, CPA2, LEAP2, ESRP1, BANF2, ATP6V1C2, CYP7B1, OSR2, EPHX4, GINS2, SCARA3, MYOM3, IGFBP3, WEE2, ITGA9, GABRB1, NR0B2, PAX8, EDARADD, ELF3, THRA, WNK2, TRIM28, FAM240A, NOTCH3, UNC5A, PRDM16, RNF39, TRPM5, PDE3A, KRT17, OR4K1, SMPX, LAMB3, TSPO2, CCDC33, KCNJ2, TLN2, FREM1, TDRD5, ALDH1A1, RIPK4, ADCY1, FREM2, ESR1, ARHGAP8, OXGR1, C17orf78, MS4A10, GPR75-ASB3, ASB9, FOXQ1, CLSTN2, CDSN, KCNK15, PDGFD, PIEZO2, ZP2, INHA, SV2C, GOLGA7B, NRK, TGM3, MYO5C, PHGDH, OR52R1, SYCN, GPR37, C10orf67, CERS4, SALL4, SHTN1, HSD17B2, PKP1, COL9A3, WFDC2, HCN1, GRIA4
Column: 41588_2026_2755_MOESM6_ESM.xlsx-top1k_proteinCoding_gene-Topic26_Gene

Genes (1000): CXCL16, ABCG8, MYOM3, DISP2, TAX1BP3, SLC1A1, SETD4, FGFBP1, ELMOD3, SLC28A1, TMBIM1, CYP2C18, RIPK4, ENKUR, GPD1, OR10H5, SDC4, EFHB, RALB, ASPRV1, CYBRD1, CD55, SOWAHB, MYBPHL, GK, TMEM86B, ELAC1, CENPT, DRC12, EPB41L3, TUBA8, SSTR1, IRF6, C6orf132, SH3RF2, ACOT1, ZFP36, PYM1, IZUMO3, MS4A10, MISP, CDK2AP2, PDCD6IP, IL32, SLC25A48, HTATIP2, PXT1, MARVELD3, DEAF1, SMIM31, ACE2, APOBEC3A_B, FUT2, HEPH, STXBP6, ALPI, DDC, NTN5, PLA2G4C, AKR1B10, B3GNT3, CDK7, PRELID3B, SOWAHC, MMP1, HMGCS1, TNFSF15, PEX26, RHOBTB2, NAT8, MYO7B, FLVCR1, MSH2, SGK2, FBLIM1, FHL2, PRR9, CHRNA7, FAM25G, CYP2B6, IL36RN, EZR, ANXA11, RAB5A, ACOT9, CLIC5, IFNK, LDLR, WWC1, SELENOW, ITPKC, PRSS57, LARP1, TOR1AIP2, KCNK5, ACSL5, SLCO2A1, TPMT, TDRD6, GATA5, VILL, KRT12, MOB3B, ANKS4B, TRIM31, ZFAND3, ARRDC4, CEBPG, CHRM4, DCTN2, CDSN, CERS1, AKR1C4, SLC15A1, TEX12, SMAD3, SULT2B1, MRPS24, SMC3, ABCC6, LGALSL, ATP6V0A4, CHMP4B, ARL14, TXNDC2, LIPE, THRB, PRSS3, LAPTM4B, MEP1A, SMIM24, LURAP1L, ANPEP, LDHAL6A, CRYGD, ABTB2, MON1A, SEMA6A, BLNK, UGT1A1, CNBP, TMT1B, FABP2, RELB, SAA2-SAA4, PHGR1, SMAD4, GNPDA1, PHLDA2, APOA2, KRT15, JAGN1, CELA2B, ADGRF1, VPS72, CTTN, KHNYN, ITGA2, ADIPOR2, PIP5K1A, SPINT1, DAZL, CSAG1, ABCC2, OR4K2, DSG2, SPAG9, NAALADL1, AMN1, HPS5, RND1, ARHGEF5, OTOG, KLK7, PCBP1, IRGC, TMC5, PAQR8, SLC2A7, RTCB, CCNL1, RASSF6, ANKRD33, SDCBP2, CLCA4, TBC1D23, NSUN6, DEFB1, ARGFX, ZNF358, CLDN9, NR5A2, PCGF5, RNF152, LTB4R2, CDHR5, LAMC2, DHRS12, A1CF, RD3, NPAS2, TBX3, SPRR2G, ERLN, SLC3A1, GCNT3, PLEKHG3, MYO1A, DPP4, SLC6A4, RPN2, PLA2G6, ZNF91, MFN2, NHLRC1, CYP3A5, LYZL4, ABLIM1, VWA5A, ADH4, SLC6A20, TDRD15, LRRC19, SPAG5, ZSWIM7, B3GNT5, BDKRB1, IL18, BMP2, RHPN2, AKR1A1, ANXA8, UGT2B17, MAP3K14, JUN, OCIAD2, EIF4A2, MYO1B, OR8G5, DMAC2, FRRS1L, LRRTM4, MNMIP1, GPATCH1, NOP9, CIMAP2, DENND5B, CDCP1, ACSS3, SLC6A19, UGT1A4, RDH12, FREY1, C3orf52, RGS11, RAPGEFL1, CYP3A4, MYZAP, ZFAND1, APOC2, VDR, PLIN3, BCL3, MFSD2A, SAT2, RAG1, SLC36A1, RTKN, ATF3, TCAF1, PRSS56, TINAG, BTG2, C11orf24, SLC5A2, CYP4F12, CIAO2B, GAS2L3, CSRNP1, MUC13, RPEL1, ARL4A, GFRAL, EXOC6B, OR9Q2, LIN7A, CREB3L3, PLIN1, ACTG1, GUCA2B, EPS8L3, GSDMB, SCOC, LDHC, GADD45A, TES, PPP2CB, SPATA45, METTL27, MAGEA6, OTC, TTC6, PEPD, PLEKHA7, HIBCH, FIGNL1, PKD1L2, CELA3B, PCSK5, LARP4, AP3D1, KRT20, HCFC1R1, RAB17, GCLM, TRMT61B, AQP3, PMP22, MUC17, GPAT3, MPST, DPM2, SGMS2, RNF111, POU5F1, EMB, AFP, COL21A1, MOCOS, CCRL2, FAM3C, OR1S1, MINAR2, CARD10, GABRE, UGT1A5, IZUMO2, INSIG1, NLRP6, OPALIN, SMIM18, CYP3A43, EDF1, DSP, GLIS3, EEPD1, ARF4, IL17RE, SLC19A3, LSMEM2, CLDN34, XYLT1, TSPAN10, TSPO2, NR1H4, PTPN3, NQO2, HSD3B1, CYP2J2, CES2, GDPD3, BEND7, SLC9A3, PHYHIPL, EIF4E, KLHL40, UNC13D, PAAF1, GPIHBP1, ETV3, AGXT2, LAMA3, PDK4, KIF3B, GPD2, MYPN, ARG2, TUBB2A, S100A2, HKDC1, RIN2, TOPAZ1, TP53INP2, BCL10, IL22RA1, SFN, ANKEF1, AKR7L, MSMO1, PLEKHG2, MATN2, JUP, S100G, LEMD3, SLC25A34, SLC30A10, CHD1L, RAPGEF5, SYS1, TOMM40L, EHD1, GSDME, MLIP, DUSP5, CLDN7, ZNF488, AEN, SFRP5, C1S, PALLD, MROH7, AQP11, PPA1, DHDH, AGPAT2, LELP1, CDH1, ITGB8, MRPL46, XPNPEP2, ADIRF, TAT, RSPH3, PDXP, PRXL2A, RETSAT, ERRFI1, OSGIN1, FAM110C, REEP4, AFDN, NAT2, YOD1, GARIN4, EDN1, IGSF23, ID1, SLC5A1, ARL11, MYO5B, APOBEC3A, SH3RF1, CPNE3, TNIP1, KRT9, SHLD1, ELF3, VIL1, PGAM4, SACK1B, SLC6A9, PLIN2, WFDC12, CLTB, PCK1, NUTM2B, LEKR1, GPRC5C, FADS2, TLDC2, SECTM1, SDR42E1, TNFRSF10B, PTK6, PATL2, PFKFB2, AQP10, PRELID2, P2RX4, SLC52A3, BCL2L1, UFSP1, TM4SF5, CDKN1A, SPRED3, LCE5A, KPNA7, FAM25C, ENPP7, MYL12B, KCNE1, HSPA5, CLDN3, SPMIP6, COQ8B, SERPINA1, PHF5A, SLC15A5, SLC10A2, GGN, PFDN1, PHYHIP, HBEGF, KCNJ3, IL6R, INPP5J, TM4SF20, UGT2B7, LAX1, ANXA13, PRSS36, CYP2C19, YAP1, CYP4F11, MUC3A, CCL20, NEDD4, CYP2D6, SMIM35, GBA2, TMIGD1, C12orf75, LHFPL7, B3GNT8, ENTPD8, NR1I2, MGAT3, DHRS1, WDR1, NPC1, TMEM238L, ADRA1B, METRNL, CRYL1, SACK1C, VKORC1, PRSS8, ARSF, TMC7, USH1C, DEFB131B, CRK, PARD6B, PES1, RASGEF1B, LAMB3, CHMP4C, PTPRH, CAMK2N1, BCAR1, RAB44, MTMR11, SIGLEC12, PARP4, ZNF473, PRR13, EDN3, XDH, ARLN, DHRS11, TOM1L1, IFNLR1, KRTAP9-1, GRXCR2, CEACAM18, OGDH, KLHL41, SLC51A, SELENOP, TREH, MALL, ZNF562, ACO2, NSFL1C, TTC9B, HAPLN4, SLC16A8, NECTIN2, F2RL1, CRP, AGBL5, TMEM220, FADS6, SCNN1D, ASB14, PIGC, CDC14A, FAM184A, PLEKHN1, TRPC6, PDGFA, NFKBIA, CPO, IFNGR2, VAMP5, RHOF, NCKAP5, SRP72, GPATCH3, ANXA2, GUCA2A, GPRC5A, OR4K1, KIF5A, CDA, OCLN, FGF19, PTPRF, FOXA1, PAQR3, MAF, SLC5A4, RAP1B, PCBP2, EFNA1, THOC6, FER1L6, SLC47A2, VRK3, RNASEL, DENND1A, CHMP1B, SLC25A3, TMEM41A, NBAS, CXCL9, LMTK2, TRPV1, ADGRG7, TNFRSF12A, GPRIN1, TRIM15, TECTB, HEBP1, FEZ2, MYH14, CEACAM20, KIAA1671, B4GALT6, PLAUR, MED18, NHERF4, ZDHHC19, NUDC, CDHR2, GSTA3, MTFP1, SLC5A9, S100A10, CMBL, APOC3, C6, SAA1, NSL1, PLEKHA6, MTLN, SACK1G, BARX2, MYOM1, HAO2, HDHD3, LSR, TMEM82, COMTD1, GCOM1, FAT1, PLEKHG6, DEFB131A, LSMEM1, EDN2, FAM3D, TDP2, PC, SYT5, TRIM40, PADI3, APOB, ADGRF3, GNG12, NDEL1, SLC6A18, DSC2, UBE2R2, KDM1B, TTC19, TCN2, OSR2, IWS1, ZBTB43, SELENOM, CFAP44, UGT2A3, OMP, FAM151A, CHST5, CBLC, CYP2C9, GAL3ST1, PTPRJ, TMEM270, ATG4D, APOBEC3B, COBL, LAD1, S100A14, MMP15, GEM, MYO18B, TMEM45B, ST14, MYOC, ACY1, MAOB, TYW3, NUDT13, LGALS3, GALP, NR1I3, BTNL3, SLC17A4, CREB1, CHP2, B3GNT7, CRCT1, RHOD, ACOT13, AHSG, FABP1, DOCK5, TENM2, GDA, PLA2R1, ENTPD7, RIPPLY1, LMOD3, CELA3A, BTNL8, URGCP-MRPS24, ACAD11, SLC26A3, MGAM2, CRYGC, TM4SF4, GOSR2, ITPRID1, MYBL2, KRT14, HAL, RAP2B, PDLIM2, JOSD1, NR0B2, C8orf58, TATDN3, GOLT1A, ARL5B, TRAK2, RNF141, KRT19, CORO2A, CYP4F2, SAA4, KCNJ13, ABCF1, LDHAL6B, CGN, ETS2, IDNK, IL36B, PDZK1, DISP1, SERPINB5, SLC4A9, MROH2A, SULT2A1, SULT1A2, LIPH, MOGAT3, TMEM236, DPEP1, CAPN15, ATP8B1, GULP1, SI, TEKT3, SERPINA2, CUTC, MYO1E, TNFRSF1A, NR2E3, APOA4, IL38, EMP1, B2M, SLC51B, TRPV3, PRKG2, SLC13A1, OR4K5, LACTB2, FMO1, ANKRD40CL, MX2, GUCY2C, UBA5, AP1AR, NOS2, MTMR10, TRIB1, FZD5, INAVA, MGAT4A, PRAG1, CAPZA2, ABHD14B, ALDOB, CEP170B, RNF215, PKP3, ZMYND15, CIDEC, ISG20, GTF2H1, UQCRHL, WDR81, CXADR, CLDN6, NOCT, MCL1, CD151, TRIM10, SMIM9, CLDN2, CRYBG2, NIT1, SOCS6, DCLK3, PLA2G4E, EMC6, DAPK2, CDC42SE2, SMLR1, C6orf15, HRCT1, TICAM1, BDKRB2, MMRN2, ZC3H12A, SAA2, SLC16A5, C1orf116, ABCG5, BTBD19, SLC2A2, MGST3, EPCAM, TTC22, ERICH4, C11orf86, VDAC2, ANGPTL4, OR1S2, RFPL1, HSD17B2, MACC1, CLDN15, SYNE3, BAIAP2L2, RIOK3, CBR1, LEAP2, TMEM31, ORMDL3, PCLO, SNX27, HHLA2, EIF6, NCCRP1, TENT5A, SCIN, MROH8, DDX60L, TUBAL3, PITPNM1, NBL1, TST, CRB3, TMEM150B, NFX1, AP1M1, PPP1R14D, PTTG1IP, COA7, RGS2, ATP9A, GPT, UGT1A3, SLC34A3, AADAC, PRKAB2, KRT80, INPP1, SMAD7, AGGF1, HMOX1, ARHGDIG, RBP2, ITGA6, AHNAK, KCTD20, SLC20A1, TMEM171, ITGB5, VNN1, YWHAZ, FRMD3, TNFRSF21, ASAH2, IFT88, S100A6, CUBN, NPC1L1, RGP1, MUC12, DOT1L, S100A16, SLC5A11, CPE, PLAC8, DSG1, CLDN23, MOGAT2, C8B, STK40, CABP2, SLC5A12, ABRAXAS1, CAPN2, DEPDC7, KRTAP4-1, TUFT1, ABHD11, KIFC3, MYO1D, MICAL2, MAGEA4, TBC1D22B, EPB41L4B, GDE1, ECM2, SEMA3B, XKR9, MAGEA12, SLC46A3, SLC7A9, MAP7, TM6SF2, NOSTRIN, NGEF, TMEM213, PIK3C2G, NET1, SPINT3, PLB1, FBXO9, EPHA2, EDC4, GSTA5, ACCSL, USP43, ARHGEF18, GSTA1, ACHE, KLF6, APOBEC1, PLS1, KRT222, PSORS1C1, C19orf33, GLRX, MMP24OS, SLC25A23, SLC50A1, SLC13A2, PLA2G12B, SNRNP48, WEE1, SLC39A4, EGFL7, NAPEPLD, TLCD2, SMIM5, RTF1, TBC1D15, TMEM252, FLRT3, AGFG1, PKLR, IBTK, CRYZ, LRRC66, AMHR2, FAM81A, MARVELD2, CLDN4, APOA1, DUSP1, BICDL2, DUSP21, PFDN2
Column: 41588_2026_2755_MOESM6_ESM.xlsx-top1k_proteinCoding_gene-Topic27_Gene

Paper: PMC13649587 (part 9 of 16)
